Paper: PMC4357065
Gene lists read by software from the paper's tables and supplementary files (Rummagene). Names were converted to human gene symbols, whatever the organism studied; row order is not kept.

Column: 12967_2015_410_MOESM1_ESM.doc-1-Gene_name
Genes (10): ARG1, CSF3, GAPDH, IDO1, IL10, IL37, IL6, MT-CO2, NT5E, VEGFA
